Paper: PMC5989400
Source: Rummagene, which extracts columns of genes from supplementary tables. Genes are given as human symbols even where the study used another organism, and not in the table's order.

Column: 40425_2018_355_MOESM1_ESM.txt--Gene
Caption: analyses were done in R programming environment and as described in Hendrickx et al. [**1**]  List of individual genes and corresponding models related to immune suppression used for the Theory of Everything (TOE). (TXT 11 kb)
Genes (447): A2M ABI3BP ACTA2 ACTR6 ADAM12 ADORA2A AGT AKAP12 ALDOA ANPEP APC2 APLP1 AREG ATF3 ATP9A AXL BASP1 BATF3 BCL6 BDNF BGN BMP1 BTNL2 C3 CACNA1D CACNA1G CADM1 CALD1 CALR CALU CAP2 CAPG CCL13 CCL17 CCL19 CCL2 CCL20 CCL21 CCL22 CCL24 CCL5 CCL7 CCL8 CCN1 CCN2 CCND1 CCND2 CCR3 CCR4 CCR6 CCR7 CD160 CD2 CD244 CD276 CD36 CD38 CD3D CD3E CD4 CD40LG CD44 CD59 CD72 CD79A CD8A CD8B CDH11 CDH2 CDH6 CGAS CLEC9A COL10A1 COL11A1 COL12A1 COL16A1 COL1A1 COL1A2 COL3A1 COL4A1 COL4A2 COL5A1 COL5A2 COL5A3 COL6A2 COL6A3 COL7A1 COL8A1 COL8A2 COLGALT1 COMP COPA CREB1 CRK CRLF1 CSF2 CTHRC1 CX3CL1 CXCL1 CXCL12 CXCL17 CXCL3 CXCL5 CXCL6 CXCL8 DAB2 DCN DKK1 DLK1 DPYSL3 DSC3 DSP DST DUSP1 ECM1 ECM2 EDIL3 EDNRB EFEMP2 EFNB3 ELN EMP3 EMX2 ENO2 ENPP2 ENTPD1 F3 FAP FAS FBLN1 FBLN2 FBLN5 FBN1 FBN2 FEM1C FERMT2 FGB FGF2 FGG FGL2 FLG FLNA FLNB FMOD FN1 FOS FOSL2 FOXC2 FOXP3 FSTL1 FSTL3 FUCA1 FZD8 GADD45A GADD45B GAS1 GATA3 GBP1 GEM GFPT2 GJA1 GLIPR1 GPC1 GPX7 GREM1 GSK3A GSK3B GZMB GZMH GZMK HAVCR2 HBEGF HES1 HHLA2 HSPA1A HTRA1 ICAM1 ID2 IER3 IFIT1 IFNG IFNGR1 IFNGR2 IGFBP2 IGFBP3 IGFBP4 IGLL1 IKZF2 IL10 IL10RB IL12A IL12B IL13 IL15 IL17A IL17B IL17F IL1B IL1R1 IL1R2 IL1RN IL21 IL22 IL23A IL23R IL27 IL2RA IL2RB IL2RG IL32 IL36A IL36RN IL37 IL38 IL4 IL4R IL5 IL6 IL6ST ILK INHBA IRF1 IRF3 IRF7 IRF8 ITGA2 ITGA5 ITGAE ITGAV ITGB1 ITGB3 ITGB5 JAK2 JUN JUP KLF11 KRT23 KRT6B LAG3 LAMA1 LAMA2 LAMA3 LAMC1 LAMC2 LBP LDLR LGALS1 LILRB3 LIMS1 LOX LOXL1 LOXL2 LRP1 LRRC15 LRRC32 LUM MAGEE1 MAP2K4 MAP3K1 MAPK3 MAPK8 MAPT MATN2 MATN3 MBNL2 MCL1 MCM7 MEAK7 MERTK MEST MFAP5 MGP MMP1 MMP14 MMP2 MMP3 MMP9 MSI2 MSX1 MT1A MT1B MT1E MT1F MT1H MT1M MUC1 MXRA5 MYBL1 MYC MYD88 MYL9 MYLK NCOA1 NFKB1 NFKBIE NID2 NNMT NOS1 NOS2 NOS3 NOTCH2 NPC1 NT5E NTM OXTR P3H1 P4HA2 PALM2AKAP2 PAPSS2 PCOLCE PCOLCE2 PDGFA PDGFB PDGFRB PDK1 PDLIM4 PELI2 PFKFB3 PFN2 PIGR PKP3 PLAU PLAUR PLOD1 PLOD2 PLOD3 PLPP3 PMEPA1 PMP22 POSTN POU2AF1 PPARG PPIB PPL PPP2CA PRDM1 PRRX1 PRSS2 PSMB8 PSMB9 PTHLH PTX3 PVR QSOX1 RASGRP1 RGS4 RHOB ROR2 RORC RPS6KA2 RXRA SAC3D1 SAMD4A SAT1 SCG2 SDC1 SDC4 SEC61G SERPINA3 SERPINE1 SERPINE2 SERPINH1 SFRP1 SFRP4 SGCB SGCD SGCG SGK1 SH2B3 SLC1A4 SLC2A14 SLC2A3 SLC4A7 SLC6A8 SLIT2 SLIT3 SNAI2 SNTB1 SOCS3 SOD2 SPARC SPIDR SPOCK1 SPP1 STAT1 STAT3 STAT4 STAT6 STOM TACSTD2 TAF3 TAGLN TAOK2 TAOK3 TAP1 TCF12 TCF7 TEK TFPI2 TGFB1 TGFB2 TGFBI TGFBR3 TGM2 THBD THBS1 THBS2 THY1 TIGIT TIMD4 TIMP1 TIMP3 TLR2 TLR3 TLR4 TLR9 TNC TNF TNFAIP2 TNFAIP3 TNFAIP8 TNFRSF11B TNFRSF12A TNFRSF13C TNFRSF17 TNFSF11 TP53 TPM1 TPM2 TPM4 TRAF3IP2 TREX1 TRIB1 TWIST2 TYRO3 UGCG VCAM1 VCAN VEGFA VEGFC VIM VSIR VTCN1 WIPF1 WNT5A ZFP36 ZNF423
